Paper: PMC5716547
Source: Rummagene, which extracts columns of genes from supplementary tables. Genes are given as human symbols even where the study used another organism, and not in the table's order.

Column: pone.0188960.s003.xlsx-Sheet1-Unnamed_0
Caption: Cytokine array analyzed by Image-pro-plus software.(XLSX)  Click here for additional data file
Genes (16): IL6, VEGFA, KITLG, IL17A, IL5, IL3, IL9, IL4, THPO, IL13, CCL2, IL10, TNF, CCL5, IL2, IFNA1
